Paper: PMC3683837
Source: Rummagene, which extracts columns of genes from supplementary tables. Genes are given as human symbols even where the study used another organism, and not in the table's order.

Column: v1.xml-Table_1-Unnamed_0
Genes (6): CD83 MRC1 CD209 CD86 CD80 CD14
